Gene lists read by software from the paper's tables and supplementary files (Rummagene). Names were converted to human gene symbols, whatever the organism studied; row order is not kept.

Genes (483): ABCA10, ABCD3, ABCF1, ACLY, ACTB, ADAR, AGBL2, AIMP2, ALB, ALDOA, ANKRD11, AP3D1, ARG1, ATP1A1, ATP2A2, ATP5F1A, ATP5F1B, ATP5MG, ATP5PB, ATP5PO, ATXN2L, BCAP31, BCLAF1, BLM, BLMH, BRIX1, BSG, BTBD7, BUB3, C10orf67, C1QC, C5, CAND1, CANX, CAPZB, CASP14, CBR3, CBS, CCT2, CCT3, CCT4, CCT5, CCT6A, CCT7, CCT8, CDC73, CEP350, CFL1, CHCHD3, CHLSN, CHTOP, CIP2A, CKAP4, CKAP5, CKB, CLTC, COPA, CPSF6, CPSF7, CRYBG3, CSDE1, CSE1L, CSTA, CTPS1, DARS1, DAZAP1, DCAF13, DCD, DCLK2, DDB1, DDX1, DDX17, DDX18, DDX21, DDX39A, DDX3X, DDX5, DDX50, DDX56, DDX6, DEK, DHX15, DHX30, DHX36, DHX9, DIRAS2, DLST, DNAJA1, DNAJA3, DOCK7, DRG1, DSP, DYNC1H1, EEF1A1, EEF1G, EEF2, EFTUD2, EIF2A, EIF2AK2, EIF2S1, EIF2S2, EIF2S3, EIF3A, EIF3B, EIF3CL, EIF3D, EIF3F, EIF3G, EIF3H, EIF3I, EIF3L, EIF4A1, EIF4A3, EIF4G1, EIF4G2, EIF5B, ELAVL1, ELFN2, EMD, ENAH, ENO1, EPRS1, ERLIN2, ETFA, EWSR1, EXOSC10, FAM184B, FASN, FBL, FEN1, FLNA, FUBP3, FUS, FXR1, G3BP1, G3BP2, GALNT3, GAPDH, GDI1, GLYR1, GNL3, GTF2I, H1-3, H2AC20, H2AC25, H2BC18, H2BC21, HACD3, HADHA, HADHB, HBB, HDLBP, HEATR1, HNRNPA0, HNRNPA1, HNRNPA2B1, HNRNPA3, HNRNPAB, HNRNPC, HNRNPD, HNRNPDL, HNRNPF, HNRNPH1, HNRNPH2, HNRNPH3, HNRNPK, HNRNPL, HNRNPM, HNRNPR, HNRNPU, HNRNPUL1, HNRNPUL2, HPRT1, HSP90AA1, HSP90AB1, HSP90B1, HSPA1B, HSPA4, HSPA5, HSPA8, HSPA9, HSPD1, IARS1, IGF2BP1, IGF2BP2, IGF2BP3, ILF2, ILF3, IPO7, JUP, KATNB1, KCTD12, KHDRBS1, KHSRP, KIF11, KLHL12, KLHL22, KPLCE, KPNA2, KPNB1, KPRP, KRT1, KRT10, KRT14, KRT16, KRT17, KRT2, KRT5, KRT6A, KRT6C, KRT77, KRT82, KRT9, KTN1, LARP1, LARS1, LDHA, LDHB, LMNB1, LRPPRC, LRRC59, LSM12, LTF, LUC7L2, LYZ, MAGT1, MAP4, MATR3, MOGS, MOV10, MRPL43, MRPS22, MTREX, MYBBP1A, MYH10, MYH7, MYH9, NAA50, NARS1, NCBP1, NDC80, NDUFV1, NME1, NONO, NOP2, NOP56, NOP58, NPM1, NUCLEOLIN, NUDT21, NUFIP2, NUMA1, NVL, OSTC, PA2G4, PABPC1, PABPC4, PABPN1, PAICS, PAIP1, PARP1, PCBP1, PCBP2, PCMT1, PDCD11, PDHA1, PDS5B, PFN1, PGAM5, PGK1, PGRMC2, PHB1, PHB2, PHGDH, PIP, PKM, PLS3, POLDIP3, POLRMT, PPFIA1, PPP1CA, PPP2R1A, PRDX1, PRDX2, PRDX6, PRKDC, PRPF19, PRPF6, PRPF8, PRPS1L1, PSMA6, PSMC3, PSMD3, PSPC1, PTBP1, PTPRB, PUF60, PURA, QARS1, RAB11A, RAB14, RACK1, RALY, RAN, RARS1, RBM14, RBM25, RBM26, RBMX, RCC2, RDX, RFX4, RPL10A, RPL11, RPL12, RPL13, RPL14, RPL15, RPL17, RPL18, RPL18A, RPL19, RPL21, RPL22, RPL23, RPL23A, RPL24, RPL26, RPL27, RPL27A, RPL3, RPL30, RPL31, RPL32, RPL35A, RPL36A, RPL37A, RPL38, RPL4, RPL5, RPL6, RPL7, RPL7A, RPL8, RPLP0, RPN1, RPS10, RPS11, RPS13, RPS14, RPS15A, RPS16, RPS17, RPS18, RPS19, RPS2, RPS20, RPS23, RPS24, RPS25, RPS26, RPS27, RPS27A, RPS28, RPS3, RPS3A, RPS4X, RPS5, RPS6, RPS7, RPS8, RPS9, RPSA, RRBP1, RRP12, RRP1B, RSL1D1, RTCB, RTRAF, S100A8, S100A9, SAFB, SAMD8, SART1, SCAMP1, SCAMP3, SCUBE1, SDHA, SEC61A1, SEC61B, SERBP1, SERPINB12, SERPINB3, SF1, SF3A3, SF3B1, SF3B2, SF3B3, SFPQ, SHMT2, SLC25A3, SLC25A6, SMC1A, SMC2, SMU1, SNCA, SND1, SNRNP200, SNRPA1, SNRPB, SNRPB2, SNRPD2, SNRPD3, SNRPE, SNU13, SNW1, SRP14, SRSF1, SRSF2, SRSF3, SRSF6, SRSF7, SSBP1, SSR4, SSRP1, STAU1, STBD1, STRAP, SUCLG1, SUGP2, SUPT16H, SYNCRIP, TACC3, TAF15, TAF1C, TARDBP, TCERG1, TCP1, TECR, TEX10, TGIF2LY, TGM3, THRAP3, TMED10, TMPO, TMX1, TOMM22, TPI1, TPR, TRA2A, TRA2B, TRAK2, TRANK1, TRPM6, TTC22, TUBA1A, TUBA1B, TUBB, TUFM, U2AF1, U2AF2, U2SURP, UBA1, UQCRC1, USP10, USP39, USP7, UTP18, VCP, VDAC1, VDAC2, VHL, VIM, VKORC1, WDR43, XRCC5, XRCC6, XRN2, YWHAQ, ZC3H11A, ZC3H15, ZC3HAV1, ZPBP
Column: 41419_2023_6313_MOESM4_ESM.xlsx-11738-TACC3-3xFlag-protein-Gene_Symbol
Caption: with mass spectrometry (MS)-dependent protein identification to further explore the mechanisms by which the TACC**3**  Supplementary Table 3

Genes (455): ABCF1, ACIN1, ACTB, ADAR, AIFM1, AIMP1, AIMP2, ALB, ALDOA, ALYREF, AP2A1, AP3B2, AP3D1, APPL1, ARFGEF1, ATAD3B, ATP1A1, ATP1B3, ATP2A2, ATP5F1A, ATP5F1B, ATP5PO, ATXN2, ATXN2L, BCAP31, BCLAF1, BRIX1, BSG, BUB3, BYSL, C1QC, C4A, C8orf33, CAMK2D, CANX, CBR3, CCAR2, CCT2, CCT3, CCT4, CCT5, CCT6A, CCT8, CDC5L, CDH2, CHTOP, CIP2A, CKAP4, CKAP5, CKB, CLTC, CMAS, COPA, CORO1C, CPSF6, CPSF7, CSE1L, CSTF3, CTNNA1, CTNNA2, CTNNB1, CTNND1, CTPS1, DARS1, DAZAP1, DCD, DDOST, DDX1, DDX17, DDX18, DDX21, DDX23, DDX27, DDX39B, DDX3X, DDX47, DDX5, DDX50, DDX54, DDX55, DDX6, DEK, DHX15, DHX30, DHX36, DHX9, DIRAS2, DLST, DNAJA1, DNAJA2, DNAJA3, DOCK7, DRG1, DSP, DYNC1H1, DYNC1I2, EEF1A1, EEF1A2, EEF1G, EEF2, EFTUD2, EIF2A, EIF2S3, EIF3A, EIF3B, EIF3CL, EIF3D, EIF3E, EIF3F, EIF3G, EIF3I, EIF3L, EIF4A1, EIF4A3, EIF4G1, EIF4G2, EIF5B, ELAVL1, ENO1, EPRS1, ESYT1, ESYT2, EWSR1, EXOSC10, EXOSC7, FBL, FLNA, FUBP3, FUS, FXR1, FXR2, G3BP1, G3BP2, GAPDH, GATAD2A, GLUL, GNAT3, GNL3, GSK3B, GTF2H4, GTF2I, H1-10, H1-3, H2AC20, H2AC25, H2AZ2, H2BC18, H2BC21, HADHB, HDLBP, HEATR1, HNRNPA0, HNRNPA1, HNRNPA2B1, HNRNPA3, HNRNPAB, HNRNPC, HNRNPD, HNRNPDL, HNRNPF, HNRNPH1, HNRNPH3, HNRNPK, HNRNPL, HNRNPM, HNRNPR, HNRNPU, HNRNPUL1, HNRNPUL2, HPRT1, HRG, HRNR, HSP90AA1, HSP90AB1, HSPA14, HSPA1B, HSPA4, HSPA5, HSPA8, HSPA9, HSPD1, IARS1, IGF2BP1, IGF2BP2, IGF2BP3, ILF2, ILF3, IMPDH2, IRS4, JUP, KHDRBS1, KHSRP, KIF2A, KIF5A, KLHL22, KPNA2, KPNA7, KPNB1, KRT1, KRT10, KRT14, KRT16, KRT2, KRT5, KRT6B, KRT6C, KRT77, KRT9, KTN1, LARP1, LBR, LDHA, LDHB, LMNB1, LRPPRC, LRRC59, LSM12, LTF, LUC7L3, LZTFL1, MACROH2A2, MAGI1, MAP4, MATR3, MCM3, MCM5, MCM6, MOGS, MOV10, MTDH, MYBBP1A, MYH10, MYH9, NAA50, NARS1, NAT10, NCBP1, NHLRC2, NOC2L, NONO, NOP2, NOP56, NOP58, NPM1, NUCLEOLIN, NUDT21, NUFIP2, NVL, OSBPL9, OSTC, PA2G4, PABPC1, PABPC4, PABPN1, PAICS, PARP1, PCBP1, PCBP2, PCMT1, PDCD11, PDS5B, PFKFB1, PHB1, PHB2, PHGDH, PKM, PNPT1, POLDIP3, POTEJ, PPAN, PPP1CA, PRDX1, PRDX6, PRKDC, PRPF19, PRPF8, PRPS1L1, PSMC5, PSMD2, PSPC1, PTBP1, PUF60, PWP2, RAB10, RACK1, RALY, RAN, RBBP4, RBM14, RBM15, RBM25, RBM26, RBM34, RBM39, RBMX, RCC2, RNPS1, RPL10A, RPL11, RPL12, RPL13, RPL14, RPL15, RPL17, RPL18, RPL18A, RPL19, RPL21, RPL22, RPL22L1, RPL23, RPL23A, RPL24, RPL26, RPL27, RPL27A, RPL29, RPL3, RPL30, RPL31, RPL34, RPL35, RPL36, RPL37A, RPL38, RPL39, RPL4, RPL5, RPL6, RPL7, RPL7A, RPL8, RPLP0, RPN1, RPN2, RPS10, RPS11, RPS13, RPS14, RPS15, RPS15A, RPS16, RPS17, RPS18, RPS19, RPS2, RPS20, RPS23, RPS24, RPS25, RPS26, RPS27L, RPS3, RPS3A, RPS4X, RPS5, RPS6, RPS7, RPS8, RPS9, RPSA, RRBP1, RRP12, RRS1, RSL1D1, RTCB, RTN4, RUVBL1, S100A8, SCAMP3, SDHA, SEC61B, SERBP1, SF1, SF3A1, SF3A3, SF3B1, SF3B2, SF3B3, SFPQ, SFXN1, SLC16A1, SLC25A6, SLC7A5, SMC1A, SNCA, SND1, SNRNP200, SNRNP40, SNRPB, SNRPD1, SNW1, SRRM2, SRSF1, SRSF10, SRSF3, SRSF6, SRSF7, SSB, SSBP1, SSR4, STAU1, STBD1, STIM1, STRAP, SUCLG1, SYNCRIP, TACC3, TAF15, TARDBP, TBL2, TCP1, TEX10, TFAM, TFRC, THOC2, THRAP3, TKT, TM9SF3, TP53, TPR, TRA2A, TRA2B, TRIM27, TRIM28, TUBA1A, TUBB, TUBB4B, TUFM, TXLNA, U2AF1, U2AF2, UBA1, UBA52, UQCC3, UQCRC1, USP10, USP39, UTP18, VAPA, VCP, VDAC1, VDAC2, VDAC3, VIM, VPS33A, WDR36, XRCC5, XRCC6, XRN2, YBX1, YWHAQ, ZC3H11A, ZC3HAV1, ZNF326
Column: 41419_2023_6313_MOESM4_ESM.xlsx-11738-TACC3-IgG-protein-Gene_Symbol
Caption: with mass spectrometry (MS)-dependent protein identification to further explore the mechanisms by which the TACC**3**  Supplementary Table 3

Paper: PMC10682013
